Paper: PMC5078037
Gene lists read by software from the paper's tables and supplementary files (Rummagene). Names were converted to human gene symbols, whatever the organism studied; row order is not kept.

Column: oncotarget-07-32607.nxml--Gene
Caption: To comprehensively screen altered metabolism related genes during carcinogenesis, we performed RNA-seq on **1**  The significantly altered metabolic gene listAKR1D1BHMT2CPS1DMGDHHPDIDO2
Genes (6): HPD, BHMT2, AKR1D1, DMGDH, IDO2, CPS1

Column: oncotarget-07-32607-s002.xlsx-Table_S1b-gene
Caption: (approximately 8900 genes, in total), low metastasis and high metastasis tumor groups (1789 genes) (**Supplementary Table S1A–S1B**)
Genes (1069): PROM1, SHOX2, NUDT7, ZNF385D, MDFI, ARSF, RHOV, TMEM108, PKD1L2, TCN1, PTCH2, MTNR1B, CILP, PCDHA6, NICN1, CYP1A1, DPYSL4, ZNF101, PCDHA10, IGFBP3, DNAAF3, LHX3, ADRA1A, HSPB8, MATN4, GMCL2, PRAMEF4, RYR1, CHN1, ITIH4, LRCOL1, RGS22, EXPH5, CYP3A5, SFRP2, MPZL1, OXCT1, HLA-DQA1, PHYKPL, SMYD3, PCDHB10, TMEM210, IL27, CLEC2L, CYP4A11, ZSCAN31, EBNA1BP2, TBC1D30, CDCA7, KRTAP5-6, TFF3, UGT2B10, LHFPL4, SPP2, PRODH, ACAD10, LAMC1, TTLL4, NAT16, TTR, BIRC7, SDS, MAPT, PCDHB9, SCARA5, SLC25A47, TTC39A, COL17A1, ACSM2A, ADORA1, DLX1, MYCL, UGT2B7, NLRP2, CDH10, CYP4F12, APOD, PMEPA1, DCAF11, IGFBPL1, ATP6V0D2, PFKFB1, ERBB2, FITM1, ABCA8, ALDH7A1, PNCK, PLIN1, IGSF10, LGALS12, MLXIPL, ADRA2C, SIX2, DMGDH, GCGR, DLG2, RBM39, FGGY, PCDH20, SLC12A1, CYP3A43, RGMA, PTHLH, SLC2A1, DIRAS2, AUTS2, ATP10B, COL21A1, ACSF2, HCAR2, CA12, HOXC9, PLCH2, ALOX15B, BRINP3, SULF1, LTO1, FOXN4, CPAMD8, PCDHA4, CACNB2, CPB1, IGF2R, DDIT4, CCL20, PRRX2, MYL1, ALAD, NSUN6, ATOH8, DPEP3, NXPH4, RPL10L, GALT, SLC10A1, CACNG4, SAPCD2, CTH, CYP2C9, IGDCC4, PDE9A, PRRT4, FGF5, FHAD1, EVX1, KHDC1L, COL1A1, CTNNA2, REG1A, KEL, GUCA2A, ITGA2B, RAB27B, ANKRD40CL, CNDP1, LRFN5, TMEM178A, PCDHB6, RAB3C, HIF3A, VWA3A, KCNN4, NR4A3, BHMT2, SLC4A3, REG4, ACTC1, TMTC1, PCDH18, CYP2C19, PTPRS, ADCY5, AQP8, AK5, COXFA4L2, ART5, HMCN2, ICA1L, OR56A3, HOXC4, HOXD11, GATA5, CHD3, KBTBD7, GULP1, N4BP2L1, PRR19, MAST3, GLRB, ZNF148, EFNA5, GAGE12I, RBMX, PPP2R2C, RDH8, SPACA7, DPP10, ZNF23, APCDD1, CREB5, ADD2, MOV10L1, APOF, ATOH7, CYP1A2, FXYD6-FXYD2, LEP, APBA2, AGR2, VIT, HTR1D, RPS17, SERPINI1, ZNF730, VTCN1, SPINT1, NAT2, EML2, UROC1, UPB1, GFRA3, MFSD2A, NMB, SMTNL2, DLGAP3, TRIM16, TPPP2, GSTM1, CSF1, CKB, UAP1L1, KISS1R, SUN3, AOC1, SRD5A1, CSAD, ACSM5, DCXR, CATSPERG, IGSF21, FAM9C, TGFB2, SLC6A3, GDNF, CPA1, B4GALNT1, PLBD2, TERT, HRC, GCDH, A4GNT, H2BC14, CYP26B1, BHMT, IRF7, MKX, RET, GALNT13, TRO, ITGA8, MYH8, LAMA1, MTARC1, NQO1, FBXW10B, BDH1, UBXN10, H2BC17, ABCA6, LCNL1, TGFA, STEAP1B, MAGEA8, DUSP26, LIMCH1, CRCP, C1QTNF12, PPFIA4, SPDYC, MEOX2, CADM1, ASAP1, FMN2, EYA2, SLC2A9, BPIFB2, MSC, PPP1R1B, TDRD15, SOSTDC1, RAP1GAP, RBP5, PDE10A, HAAO, MAGEB17, PAGE1, MTFP1, PCDHB8, SPTBN2, ASB4, VCX3B, SLCO5A1, TDRD5, GRIN2B, SHD, C16orf95, NR0B1, DAO, VWA8, SLC6A12, OXER1, CCDC136, LYZ, AFP, HOXA6, COL2A1, GPR153, HAPLN4, BAMBI, HLA-DQA2, PCDHA9, EPS8L1, MOGAT2, SLC10A4, NR1I3, RGSL1, ASPG, ATRNL1, ABCG5, SAMD5, CBLN4, PCDHAC2, MX2, PPIL2, GRIA2, SHC3, TECTB, CGA, ANKRD33, ZMYND10, DNAH6, AMY1A, HOXA9, VWCE, FXYD2, PLXNB3, GPRIN2, TCEANC2, FABP4, RAB34, BEX1, NDRG2, ZGPAT, GLP1R, GLYATL1, MCCD1, DHRS1, KIFC2, ROPN1B, MUC19, GOLGA6A, SCP2, PRAME, GSDMC, FTCD, ARFGEF3, ZG16B, B4GALNT4, AKR1D1, KCNB1, RCOR2, DNAH1, IL11RA, TUBE1, PTPRT, PRTG, ADH1C, ZNF423, PKP3, CDO1, IL32, DZIP1L, ZDHHC11B, KRT19, CA5A, XAF1, AGMO, CACNG1, CEACAM20, TLCD3B, NADK2, CYP2D6, SRA1, PLEKHS1, TNNT3, CALB2, FER1L6, ALDH1L1, MAGEA10, GLDN, LVRN, IFNLR1, ABCA5, SLC6A19, MTARC2, ADGRB2, CCDC144A, TMEM130, TINAGL1, ADAMTS9, GDF10, LAMP5, CNTNAP1, TBX18, OCA2, WDR82, ECHDC2, PCDHB2, COLGALT2, FAM131C, COL9A2, CYP2A6, IGDCC3, SDR9C7, HAGH, NECAB3, COMP, TAF7L, DUSP4, SLC28A1, FGFBP2, CLEC4M, ACBD4, ADAM19, EFHC2, CTSG, FABP6, MPPED1, MOGAT1, FMO3, OPRK1, CD1A, STX1B, CALML3, NEFH, HDAC9, SLC1A7, AHNAK2, ABLIM2, CCAR1, GSTM2, AGXT, PMEL, PCDHA7, CCND1, C12orf75, FBLN1, ASPDH, HOXA3, HGFAC, SARDH, MS4A8, AZGP1, CDH6, RANBP3L, TYRO3, PPP1R1C, ATF7IP2, HOXC5, ALDH2, CNTNAP3, COLEC10, SLC4A11, NXF3, CTXN2, SPARCL1, PLEKHB1, HHIPL2, HECW1, MDGA1, VIPR1, GAREM2, HK2, HS6ST2, DLK1, ABCC8, REG1B, ZNF19, CCL13, CTSE, ZNF493, GAD1, DRD1, CD7, MTMR7, HOXA5, HOXD10, PCDHA13, TAT, KCNH2, HPR, CD8B, CEACAM7, PI16, TNNI3, SLC6A8, HOXA4, CABP1, SNCG, TAMALIN, SH2D2A, ANKRD1, PCDHB16, USH1C, SYT8, DIPK1C, TMEM132C, LRP8, ATP13A1, TIMP1, CELF4, VANGL2, ABCC6, DSG1, SMYD4, KRABD5, ASRGL1, MFAP5, DOK6, PLA2R1, HNRNPH1, NTS, CES4A, ELN, ITGB1BP2, LDHD, LRATD1, GLYAT, SLC27A5, SYT13, CCNL2, DQX1, GLYCTK, FAM153A, FAP, SLC38A3, ARL14EPL, ZNF429, MAGEA11, PADI2, SLC6A1, TRIM17, KCNF1, KHK, RBM20, WFDC2, LRP12, SEL1L3, F13A1, HGD, PKP1, TIGD1, ABCB11, ZPLD1, PRKAR2B, PBX1, LRRN4CL, UBE2Q2, ITIH1, EBF1, TPSAB1, CCNJL, GAGE12J, IZUMO2, TINAG, PCDHA5, PGGHG, GAL3ST1, GGT6, SMIM22, PCK1, ADM, FYB2, ABAT, STAC, STK39, MYH4, SEC14L3, ZNF385B, ST3GAL6, CYP4F3, MCTP2, BACE2, PRAM1, ITGB6, MNS1, PRDM16, CC2D2A, ACSL5, AFM, SLC17A7, CYP2A7, FABP7, HTRA3, MGAT5B, COL11A1, KIF3C, CCL25, DLX6, GP2, PAGE5, MGP, VGF, CES3, KCTD15, TMEM181, JOSD2, PABPC1, FCGBP, TRPC3, ENPP5, CYP4A22, LGALS9C, PCDHB7, ULBP1, MEOX1, FCHO1, TBX4, SRPK3, CRH, HBG2, CD163, APCDD1L, REG3A, BRME1, ASPH, CLIC3, STAT2, RFPL4AL1, H2BC15, MROH2B, ADAMTS1, SH3RF3, NELL1, BAIAP3, MLLT3, SLC5A11, PRR15, CHRNA5, PCDHA2, CYP4F8, TNNT1, OSR2, S100B, GCNT3, MARK1, ADAM23, CHGA, CXCL14, FGF10, AKR7A3, SPOCD1, HAO2, N4BP2L2, VEGFA, B3GNT3, EPS8L3, FCRLA, FAM135B, TRNP1, PODXL2, NDRG1, HOXA10, DCN, STIMATE, AASS, ZNF117, CALCA, CFAP299, RAB26, MCOLN3, SERPINC1, HAVCR1, SLC6A15, EPO, MATK, HYDIN, MPP2, FCN3, KCNK4, FAM131B, DHX58, NEFM, KIAA1549, RFPL4A, ABCB4, FMN1, FXYD6, SLIT3, TPSB2, PODN, EREG, WNT11, POSTN, SI, CPNE7, EPCAM, CAMK2A, KMO, CLIC5, ACSM2B, CAPN13, AMY2B, ADRB2, NR4A2, FAXC, WNK2, ZNF474, SLC45A4, OGDHL, FREM1, SRPX, SLC2A4RG, CRYAA, RPS6KL1, HSPB7, RNPC3, ADH1B, SEMA3E, H2AC25, ICA1, QPCT, DLX5, PCDHA11, CXCL5, PCDHA8, LGI4, FHL1, COL5A3, CPA3, SLC12A8, DPH6, YBX3, AKR7L, POPDC3, LIME1, SCRG1, CYP4V2, MAP7D2, GRAMD1C, CLDN6, ASAH1, PITX1, FZD9, DCLK1, CES2, NRG3, FNDC5, SLC30A2, FOXP3, RSAD1, HP, METTL9, ETNPPL, LUM, SLC17A4, IDO2, FOLR1, PKHD1L1, SLC17A9, BARX1, CTDSP2, G6PD, TIMD4, FRAS1, CYP8B1, NRBP2, FBXO31, PDZRN4, ALPI, OBSCN, CHODL, RASAL1, UPP2, POU2F3, DES, CCL16, LPL, NOVA1, ZFR2, CAMK2B, FDXACB1, CYP4F2, FBXO39, TCEA2, GPC4, HBE1, MTHFD1, DNAH12, ABCA10, SPSB3, CALML6, PITX2, CYP2C8, NMNAT2, C3orf52, CADM3, SERPINE2, ITIH3, UBE2U, ASH1L, ACMSD, SEPTIN3, CBS, EVC2, HMOX1, PCDHAC1, PCSK6, CALCR, SLC1A2, CATSPERZ, PNMA3, DMKN, HPD, IL6R, DNMT3L, FAM133A, LRRC26, ALG9, GPRC5A, PRODH2, OR51B5, DGKG, CAPN6, SP8, HPX, GLUL, ELAPOR2, SCNN1D, CFAP43, SLC13A5, VSIG1, ASB11, PDE4B, JAML, CYP2B6, UPK3A, ARSI, CYFIP2, C14orf180, PLG, CPEB1, F11, DIO3, ITM2A, ZNF334, ZDBF2, SPOCK3, GIPR, MUC5B, ASL, CHRDL1, ACKR5, PPM1H, HAMP, SLC22A1, FXYD3, AMY1C, CCR10, KLF4, POU2AF1, ROR1, DLL3, CYP2C18, ADH1A, NLRP6, NETO2, NEGR1, AACS, PAFAH1B3, ETV5, HDGFL3, CDHR5, ARMH1, ACKR1, ASNS, APOC3, HAS1, CASP14, OTOF, ASIC2, GLS2, CA9, CCL7, HOXC10, CT83, JAKMIP2, CNTN1, MPP1, SUSD4, PCDHA3, PPP2R1B, TMPRSS3, MN1, ICAM1, OCEL1, TRIM50, ZNF195, CYP3A4, TPCN2, BPIFA2, CIDEC, TRARG1, SIX1, CDKN1C, PAPPA2, LRRC3, PCDHA1, IGF2BP1, PGC, CCN5, MOGAT3, KLHL3, RDH16, TRIM9, TTC31, CHST6, PLAC1, CHRNA4, SFRP1, ZNF347, GRIN1, ANO1, ZNF738, ZIC5, TMCO6, SLC28A2, DOC2B, SULT2B1, PCDHB5, HK3, GPLD1, NUDCD2, SALL2, PGAP4, SLC26A9, CPA2, VEPH1, GSTM4, MT1G, OSBP2, OR2B6, GRIN2A, AQP9, SORL1, SLC6A2, VNN2, LPAR1, NPM2, TMEM200C, APBB3, ADIPOQ, IYD, WNT4, ZNF648, TIMP4, ADCY2, FETUB, CACNA1H, EGF, USP43, NTRK2, CDH12, PARM1, CNFN, DNASE1L3, PRAMEF10, ARG1, COL13A1, ADCYAP1R1, ADCY1, LIN28A, NOP56, SEMA3B, PALM3, HCAR3, ZNF415, LRP4, NRCAM, ANGPT4, ESR1, STC2, CD163L1, RAB6B, PLPP4, LCN12, CADPS, PLAGL1, KLKB1, RETREG1, IGFALS, MUSK, FAM3B, DUSP9, GRHPR, CPS1, PRSS16, TUSC3, SYNGR3, TM6SF2, PLAUR, ADAM18, SLC6A13, PDE4D, BPIFB4, PHEX, PAN2, HOXC6, SLC38A8, CEL, TNFRSF10C, KCNH6, PCDHA12, GNAO1, HLF, ARL14, CFAP57, HTR3A, ANKRD24, COL28A1, STK33, PTPRN, TPPP, LILRB4, ITIH5, TFF2, FGFR1, DENND3, HID1, AMT, SLC44A3, CD207, COL7A1, GALNT9, AADAT, SLCO4C1, XDH, HCAR1, ZNF711, TKFC, CLDN14, SEC14L2, SOHLH1, PKIB, KHDC1, JAKMIP3, ALKAL2, UGT2B17, IFI27, HAGHL, TRIB3, ALDH3A1, SOAT2, SRD5A2, SYT5, KCNJ4, GPC3, LRP2, GNG4

Column: oncotarget-07-32607-s002.xlsx-Table_S3-GENE_SYMBOL
Caption: (approximately 8900 genes, in total), low metastasis and high metastasis tumor groups (1789 genes) (**Supplementary Table S1A–S1B**)
Genes (181): ARID3A, PRPF38A, TRADD, AP2B1, PDGFRB, CDA, STAM, GGTLC1, RAET1E, GNAO1, NUB1, SMIM29, GAB2, AMIGO2, C1orf198, MT1A, KREMEN1, CYB5R2, SLC43A1, TRAF1, ZFAND3, MLF1, NTN4, DMRT1, CREB5, SPANXA1, HKDC1, DENND2C, GAMT, IDS, CPEB2, PLEKHO2, LAMC1, CHDH, SLCO1B3, SDSL, C1S, ZNF395, PCDH7, UHRF1, CTSS, ATL1, NPTX1, TRPM8, TRIM24, FCMR, CLN3, ZFP36L1, RHBDF2, RASD1, ABCG2, NUDT14, C1orf54, SEC61A2, FOXN4, BCL3, ANKRD12, GPR20, LRRC45, FOXA1, HIVEP3, GPSM1, GPR84, FRMD6, SCARA5, MATK, IFI44, OPTN, ANXA1, C8G, PAG1, HYI, DPYD, LIF, USP4, GCHFR, DLG3, VEGFC, MSANTD3, NKD2, KRT16, P3H2, BABAM2, PSORS1C1, PLA2G12A, TTF2, NGEF, GNG4, SLC30A3, CPM, BEST3, KALRN, RIMS2, SPANXD, PAGE1, DHRS2, SEZ6L2, EXOSC2, KLF6, COBL, COMMD3, C1QTNF2, RAB3IP, USP42, ADGRE2, IL17RB, ULK1, GALNT14, SEMA3C, CEBPA, ACP5, DMGDH, SQOR, RSPO3, NEURL1, TNFRSF14, KIF3C, VWA8, LRP4, LRFN1, PDZD2, PPT1, FRYL, SSR1, COL5A1, NEU1, NRG1, CDKN1A, HCST, KMO, FAM50B, NEURL3, CYLD, SLC47A1, CYP2B6, PLAAT2, IL6, NECTIN2, ARIH2, HS6ST3, FLCN, COPZ1, DYNLL2, PLS1, CFDP1, DIPK1B, EIF4EBP2, PXYLP1, SIPA1L1, DLC1, SRCAP, SLC12A3, ACVR2B, DKK1, MROH1, GCNT3, UBE3C, COL4A4, ST6GAL1, ALOX5AP, GDF15, KLF2, PSG5, CFAP251, COL4A3, TPM1, MMP19, ALPP, MED25, SSTR1, ATOSA, SPINK6, INPP4B, HES1, SPOCD1, ALPG, FBXO32, PARP8, SH3BP2, ZNF580, CHRNE
